Paper: PMC11260360
Source: Rummagene, which extracts columns of genes from supplementary tables. Genes are given as human symbols even where the study used another organism, and not in the table's order.

Column: v1.xml-Extended_Table_1-Spectral_counts_MW_sample_name
Genes (16): CCDC22, CCDC93, COMMD1, COMMD10, COMMD2, COMMD3, COMMD4, COMMD5, COMMD6, COMMD7, COMMD8, COMMD9, DENND10, VPS26C, VPS29, VPS35L
